Paper: PMC7870822 (part 12 of 12)
Source: Rummagene, which extracts columns of genes from supplementary tables. Genes are given as human symbols even where the study used another organism, and not in the table's order.

Column: 41467_2021_21146_MOESM12_ESM.xlsx-Supplemental_Data_File_10-Unnamed_825
Caption: according to analyses using the hypergeometric test (Supplementary Fig. 4a and Supplementary Data Files 8–**10**)  Supplementary Data 10
Genes (7): BIK, BLTP1, DNMT3A, GTF2H2, HRNR, MIF, RELA

Column: 41467_2021_21146_MOESM12_ESM.xlsx-Supplemental_Data_File_10-Unnamed_826
Caption: according to analyses using the hypergeometric test (Supplementary Fig. 4a and Supplementary Data Files 8–**10**)  Supplementary Data 10
Genes (7): ERN1, GCLM, NHLRC1, PIM1, PRDM2, RARB, TGFBR2

Column: 41467_2021_21146_MOESM12_ESM.xlsx-Supplemental_Data_File_10-Unnamed_827
Caption: according to analyses using the hypergeometric test (Supplementary Fig. 4a and Supplementary Data Files 8–**10**)  Supplementary Data 10
Genes (7): C4A, KDR, PCDH1, PHF6, PRKRA, RORA, TALDO1

Column: 41467_2021_21146_MOESM12_ESM.xlsx-Supplemental_Data_File_10-Unnamed_828
Caption: according to analyses using the hypergeometric test (Supplementary Fig. 4a and Supplementary Data Files 8–**10**)  Supplementary Data 10
Genes (7): IL6R, IRS2, PLEK, PTPN11, RELA, SDHD, TRAP1

Column: 41467_2021_21146_MOESM12_ESM.xlsx-Supplemental_Data_File_10-Unnamed_829
Caption: according to analyses using the hypergeometric test (Supplementary Fig. 4a and Supplementary Data Files 8–**10**)  Supplementary Data 10
Genes (7): ALPK1, GDF15, PPARA, PTX3, RNF144B, TGFB2, THBD

Column: 41467_2021_21146_MOESM12_ESM.xlsx-Supplemental_Data_File_10-Unnamed_830
Caption: according to analyses using the hypergeometric test (Supplementary Fig. 4a and Supplementary Data Files 8–**10**)  Supplementary Data 10
Genes (7): ARHGEF10, GTF2IRD1, MTMR9, PLAGL1, RAD51, TRAF6, XDH

Column: 41467_2021_21146_MOESM12_ESM.xlsx-Supplemental_Data_File_10-Unnamed_831
Caption: according to analyses using the hypergeometric test (Supplementary Fig. 4a and Supplementary Data Files 8–**10**)  Supplementary Data 10
Genes (7): PGM5, RAD52, RECQL4, RUNX1, SFTPB, SSTR3, TNIP2

Column: 41467_2021_21146_MOESM12_ESM.xlsx-Supplemental_Data_File_10-Unnamed_832
Caption: according to analyses using the hypergeometric test (Supplementary Fig. 4a and Supplementary Data Files 8–**10**)  Supplementary Data 10
Genes (7): ARHGAP29, CASP2, CDKAL1, DEXI, IL9, PBX1, RAF1

Column: 41467_2021_21146_MOESM12_ESM.xlsx-Supplemental_Data_File_10-Unnamed_833
Caption: according to analyses using the hypergeometric test (Supplementary Fig. 4a and Supplementary Data Files 8–**10**)  Supplementary Data 10
Genes (7): CHD7, MT2A, PCK2, PTGIS, TAF5L, TNFRSF10D, ZNF174

Column: 41467_2021_21146_MOESM12_ESM.xlsx-Supplemental_Data_File_10-Unnamed_834
Caption: according to analyses using the hypergeometric test (Supplementary Fig. 4a and Supplementary Data Files 8–**10**)  Supplementary Data 10
Genes (7): BCHE, EPHA3, FADS2, GALNT18, PLAT, PTK2, ZNF311

Column: 41467_2021_21146_MOESM12_ESM.xlsx-Supplemental_Data_File_10-Unnamed_835
Caption: according to analyses using the hypergeometric test (Supplementary Fig. 4a and Supplementary Data Files 8–**10**)  Supplementary Data 10
Genes (7): ANKRD1, FAF1, FN1, HNMT, PSMD3, TAP2, TNFSF8

Column: 41467_2021_21146_MOESM12_ESM.xlsx-Supplemental_Data_File_10-Unnamed_836
Caption: according to analyses using the hypergeometric test (Supplementary Fig. 4a and Supplementary Data Files 8–**10**)  Supplementary Data 10
Genes (6): CXCL11, CYSLTR2, ERCC6L2, GCLC, HPRT1, PHACTR1

Column: 41467_2021_21146_MOESM12_ESM.xlsx-Supplemental_Data_File_10-Unnamed_837
Caption: according to analyses using the hypergeometric test (Supplementary Fig. 4a and Supplementary Data Files 8–**10**)  Supplementary Data 10
Genes (7): AKT3, EPAS1, MIA3, NCR3, PSMD9, RELB, STAT5B

Column: 41467_2021_21146_MOESM12_ESM.xlsx-Supplemental_Data_File_10-Unnamed_838
Caption: according to analyses using the hypergeometric test (Supplementary Fig. 4a and Supplementary Data Files 8–**10**)  Supplementary Data 10
Genes (7): APOB, BTG1, GRK4, HMBOX1, MAPK11, RPL35A, TNFSF13B

Column: 41467_2021_21146_MOESM12_ESM.xlsx-Supplemental_Data_File_10-Unnamed_839
Caption: according to analyses using the hypergeometric test (Supplementary Fig. 4a and Supplementary Data Files 8–**10**)  Supplementary Data 10
Genes (7): CALR, CYP27A1, EFNA3, IGF2, PRKCQ, SOS1, TBK1

Column: 41467_2021_21146_MOESM12_ESM.xlsx-Supplemental_Data_File_10-Unnamed_840
Caption: according to analyses using the hypergeometric test (Supplementary Fig. 4a and Supplementary Data Files 8–**10**)  Supplementary Data 10
Genes (7): ALOX5AP, APOM, CASP5, GFUS, IRAK1, LGALS3, RSPH1

Column: 41467_2021_21146_MOESM12_ESM.xlsx-Supplemental_Data_File_10-Unnamed_841
Caption: according to analyses using the hypergeometric test (Supplementary Fig. 4a and Supplementary Data Files 8–**10**)  Supplementary Data 10
Genes (7): FLNC, H2AX, IL17RB, IL3, IL33, LTBR, TRAF2

Column: 41467_2021_21146_MOESM12_ESM.xlsx-Supplemental_Data_File_10-Unnamed_842
Caption: according to analyses using the hypergeometric test (Supplementary Fig. 4a and Supplementary Data Files 8–**10**)  Supplementary Data 10
Genes (7): ATF6, C7, CARTPT, CASP1, INA, PRKCH, PTPN22

Column: 41467_2021_21146_MOESM12_ESM.xlsx-Supplemental_Data_File_10-Unnamed_843
Caption: according to analyses using the hypergeometric test (Supplementary Fig. 4a and Supplementary Data Files 8–**10**)  Supplementary Data 10
Genes (7): CETP, CKMT2, G6PC1, MUC20, NKX2-1, PSEN1, TNFRSF10C

Column: 41467_2021_21146_MOESM12_ESM.xlsx-Supplemental_Data_File_10-Unnamed_844
Caption: according to analyses using the hypergeometric test (Supplementary Fig. 4a and Supplementary Data Files 8–**10**)  Supplementary Data 10
Genes (7): ANGPTL1, BCL2L10, EPHX2, GFPT1, PRSS1, STAG2, TNNC1

Column: 41467_2021_21146_MOESM12_ESM.xlsx-Supplemental_Data_File_10-Unnamed_845
Caption: according to analyses using the hypergeometric test (Supplementary Fig. 4a and Supplementary Data Files 8–**10**)  Supplementary Data 10
Genes (7): AKR1C1, CDCP1, FBN2, MAPK14, MCM6, PRODH, XRCC2

Column: 41467_2021_21146_MOESM12_ESM.xlsx-Supplemental_Data_File_10-Unnamed_846
Caption: according to analyses using the hypergeometric test (Supplementary Fig. 4a and Supplementary Data Files 8–**10**)  Supplementary Data 10
Genes (7): A2M, FEN1, INHBB, KDM4C, MAOA, SRC, TRAF6

Column: 41467_2021_21146_MOESM12_ESM.xlsx-Supplemental_Data_File_10-Unnamed_847
Caption: according to analyses using the hypergeometric test (Supplementary Fig. 4a and Supplementary Data Files 8–**10**)  Supplementary Data 10
Genes (7): ERCC3, F8, IGFBP6, PCCB, SLC16A11, SRD5A1, STXBP5

Column: 41467_2021_21146_MOESM12_ESM.xlsx-Supplemental_Data_File_10-Unnamed_848
Caption: according to analyses using the hypergeometric test (Supplementary Fig. 4a and Supplementary Data Files 8–**10**)  Supplementary Data 10
Genes (7): DDAH1, GAB1, NFKBIE, PHLDB1, PRPF8, SPARC, TYMP

Column: 41467_2021_21146_MOESM12_ESM.xlsx-Supplemental_Data_File_10-Unnamed_849
Caption: according to analyses using the hypergeometric test (Supplementary Fig. 4a and Supplementary Data Files 8–**10**)  Supplementary Data 10
Genes (7): AIF1, DAXX, GABBR1, GOLGB1, LDB3, SPINK1, SSTR2

Column: 41467_2021_21146_MOESM12_ESM.xlsx-Supplemental_Data_File_10-Unnamed_850
Caption: according to analyses using the hypergeometric test (Supplementary Fig. 4a and Supplementary Data Files 8–**10**)  Supplementary Data 10
Genes (7): ACVR2A, CDK7, LTB, P2RY12, POLG2, PSMB3, TLR6

Column: 41467_2021_21146_MOESM12_ESM.xlsx-Supplemental_Data_File_10-Unnamed_851
Caption: according to analyses using the hypergeometric test (Supplementary Fig. 4a and Supplementary Data Files 8–**10**)  Supplementary Data 10
Genes (7): CAPN3, CDK1, CDSN, IL25, MPG, NDRG1, PLAU

Column: 41467_2021_21146_MOESM12_ESM.xlsx-Supplemental_Data_File_10-Unnamed_852
Caption: according to analyses using the hypergeometric test (Supplementary Fig. 4a and Supplementary Data Files 8–**10**)  Supplementary Data 10
Genes (6): HHIP, HIF1A, PLA2G6, PRKCB, RAD50, ZIC1

Column: 41467_2021_21146_MOESM12_ESM.xlsx-Supplemental_Data_File_10-Unnamed_853
Caption: according to analyses using the hypergeometric test (Supplementary Fig. 4a and Supplementary Data Files 8–**10**)  Supplementary Data 10
Genes (7): ARHGAP9, DSC2, FOXD3, SCN5A, SPOP, TGFBR1, TIMCC

Column: 41467_2021_21146_MOESM12_ESM.xlsx-Supplemental_Data_File_10-Unnamed_854
Caption: according to analyses using the hypergeometric test (Supplementary Fig. 4a and Supplementary Data Files 8–**10**)  Supplementary Data 10
Genes (7): ALX4, ETS2, KCNE4, SLC8A1, THBD, TNFRSF10D, TYR

Column: 41467_2021_21146_MOESM12_ESM.xlsx-Supplemental_Data_File_10-Unnamed_855
Caption: according to analyses using the hypergeometric test (Supplementary Fig. 4a and Supplementary Data Files 8–**10**)  Supplementary Data 10
Genes (7): ALAS2, ITGB3BP, NCF1, NR1I3, SLC19A1, SYN3, TNFSF14

Column: 41467_2021_21146_MOESM12_ESM.xlsx-Supplemental_Data_File_10-Unnamed_856
Caption: according to analyses using the hypergeometric test (Supplementary Fig. 4a and Supplementary Data Files 8–**10**)  Supplementary Data 10
Genes (7): FGD4, NLRP1, SKIC2, THBS1, TNFAIP1, TXN, ULBP3

Column: 41467_2021_21146_MOESM12_ESM.xlsx-Supplemental_Data_File_10-Unnamed_857
Caption: according to analyses using the hypergeometric test (Supplementary Fig. 4a and Supplementary Data Files 8–**10**)  Supplementary Data 10
Genes (7): BMP2, C3, CBS, FAN1, NCAM1, PALB2, SPDYE2

Column: 41467_2021_21146_MOESM12_ESM.xlsx-Supplemental_Data_File_10-Unnamed_858
Caption: according to analyses using the hypergeometric test (Supplementary Fig. 4a and Supplementary Data Files 8–**10**)  Supplementary Data 10
Genes (7): CCL1, EIF2B5, LMO2, MMAA, PIK3CD, VPS26A, XRN1

Column: 41467_2021_21146_MOESM12_ESM.xlsx-Supplemental_Data_File_10-Unnamed_859
Caption: according to analyses using the hypergeometric test (Supplementary Fig. 4a and Supplementary Data Files 8–**10**)  Supplementary Data 10
Genes (7): BRCA1, CD48, DES, PLAUR, PSMA6, SAA2, SLC29A3

Column: 41467_2021_21146_MOESM12_ESM.xlsx-Supplemental_Data_File_10-Unnamed_860
Caption: according to analyses using the hypergeometric test (Supplementary Fig. 4a and Supplementary Data Files 8–**10**)  Supplementary Data 10
Genes (7): ABLIM1, BRCA2, CYP27A1, FGF4, HERC2, RAC1, SCD

Column: 41467_2021_21146_MOESM12_ESM.xlsx-Supplemental_Data_File_10-Unnamed_861
Caption: according to analyses using the hypergeometric test (Supplementary Fig. 4a and Supplementary Data Files 8–**10**)  Supplementary Data 10
Genes (7): CSF2, CSNK1E, NCF1, NLRC4, PRKCA, SLC22A23, TIMD4

Column: 41467_2021_21146_MOESM12_ESM.xlsx-Supplemental_Data_File_10-Unnamed_862
Caption: according to analyses using the hypergeometric test (Supplementary Fig. 4a and Supplementary Data Files 8–**10**)  Supplementary Data 10
Genes (7): APOC1, BID, CNR1, KLF7, RXRG, SLC25A4, WWC2

Column: 41467_2021_21146_MOESM12_ESM.xlsx-Supplemental_Data_File_10-Unnamed_863
Caption: according to analyses using the hypergeometric test (Supplementary Fig. 4a and Supplementary Data Files 8–**10**)  Supplementary Data 10
Genes (7): ADRA1B, BIRC3, CCL18, CFI, DLK1, SIGIRR, XIAP

Column: 41467_2021_21146_MOESM12_ESM.xlsx-Supplemental_Data_File_10-Unnamed_864
Caption: according to analyses using the hypergeometric test (Supplementary Fig. 4a and Supplementary Data Files 8–**10**)  Supplementary Data 10
Genes (7): ALMS1, BDKRB1, CCL20, CD5, FOXO1, GATA3, NBPF12

Column: 41467_2021_21146_MOESM12_ESM.xlsx-Supplemental_Data_File_10-Unnamed_865
Caption: according to analyses using the hypergeometric test (Supplementary Fig. 4a and Supplementary Data Files 8–**10**)  Supplementary Data 10
Genes (7): ALDH1L2, BDKRB2, CXCL11, DROSHA, NTHL1, SMAD7, XBP1

Column: 41467_2021_21146_MOESM12_ESM.xlsx-Supplemental_Data_File_10-Unnamed_866
Caption: according to analyses using the hypergeometric test (Supplementary Fig. 4a and Supplementary Data Files 8–**10**)  Supplementary Data 10
Genes (7): ACAT1, CXCL5, NTRK1, PLAT, PYHIN1, RUNX1, TLR3

Column: 41467_2021_21146_MOESM12_ESM.xlsx-Supplemental_Data_File_10-Unnamed_867
Caption: according to analyses using the hypergeometric test (Supplementary Fig. 4a and Supplementary Data Files 8–**10**)  Supplementary Data 10
Genes (7): ABCG5, C1QA, CPA4, KRT5, PSIP1, ROCK1, ZFAND6

Column: 41467_2021_21146_MOESM12_ESM.xlsx-Supplemental_Data_File_10-Unnamed_868
Caption: according to analyses using the hypergeometric test (Supplementary Fig. 4a and Supplementary Data Files 8–**10**)  Supplementary Data 10
Genes (7): ATM, IL9, MYD88, PPP1R13L, PRKCA, PSMB9, TNFSF4

Column: 41467_2021_21146_MOESM12_ESM.xlsx-Supplemental_Data_File_10-Unnamed_869
Caption: according to analyses using the hypergeometric test (Supplementary Fig. 4a and Supplementary Data Files 8–**10**)  Supplementary Data 10
Genes (7): AVPR1B, CD209, CNTN5, IL9R, MPHOSPH9, SNN, TXN

Column: 41467_2021_21146_MOESM12_ESM.xlsx-Supplemental_Data_File_10-Unnamed_870
Caption: according to analyses using the hypergeometric test (Supplementary Fig. 4a and Supplementary Data Files 8–**10**)  Supplementary Data 10
Genes (7): CDKAL1, COG6, FGF1, LRCH2, NRL, PSTPIP1, SOX2

Column: 41467_2021_21146_MOESM12_ESM.xlsx-Supplemental_Data_File_10-Unnamed_871
Caption: according to analyses using the hypergeometric test (Supplementary Fig. 4a and Supplementary Data Files 8–**10**)  Supplementary Data 10
Genes (7): ADH4, ELOVL2, NAIP, PTPRM, TAC1, WNK1, ZNF667

Column: 41467_2021_21146_MOESM12_ESM.xlsx-Supplemental_Data_File_10-Unnamed_872
Caption: according to analyses using the hypergeometric test (Supplementary Fig. 4a and Supplementary Data Files 8–**10**)  Supplementary Data 10
Genes (7): AVP, DAXX, ERCC6, MMUT, RAD51B, ZDHHC17, ZFAND3

Column: 41467_2021_21146_MOESM12_ESM.xlsx-Supplemental_Data_File_10-Unnamed_873
Caption: according to analyses using the hypergeometric test (Supplementary Fig. 4a and Supplementary Data Files 8–**10**)  Supplementary Data 10
Genes (7): CCHCR1, CSF3R, MS4A2, NFE2L2, PPT1, QRSL1, TCTN2

Column: 41467_2021_21146_MOESM12_ESM.xlsx-Supplemental_Data_File_10-Unnamed_874
Caption: according to analyses using the hypergeometric test (Supplementary Fig. 4a and Supplementary Data Files 8–**10**)  Supplementary Data 10
Genes (7): ATG16L1, C2, MGLL, PKN1, PTGER4, RSPH9, TOLLIP

Column: 41467_2021_21146_MOESM12_ESM.xlsx-Supplemental_Data_File_10-Unnamed_875
Caption: according to analyses using the hypergeometric test (Supplementary Fig. 4a and Supplementary Data Files 8–**10**)  Supplementary Data 10
Genes (7): ADIPOR2, ARID1A, CD83, FGG, IKBIP, PLEK, POU2F1

Column: 41467_2021_21146_MOESM12_ESM.xlsx-Supplemental_Data_File_10-Unnamed_876
Caption: according to analyses using the hypergeometric test (Supplementary Fig. 4a and Supplementary Data Files 8–**10**)  Supplementary Data 10
Genes (7): ALDOB, IL34, PLG, PRDX5, PRKAG3, PTPN1, VKORC1

Column: 41467_2021_21146_MOESM12_ESM.xlsx-Supplemental_Data_File_10-Unnamed_877
Caption: according to analyses using the hypergeometric test (Supplementary Fig. 4a and Supplementary Data Files 8–**10**)  Supplementary Data 10
Genes (7): CARD8, CD79A, COL4A2, GRN, IL22, PMS1, PTPRM

Column: 41467_2021_21146_MOESM12_ESM.xlsx-Supplemental_Data_File_10-Unnamed_878
Caption: according to analyses using the hypergeometric test (Supplementary Fig. 4a and Supplementary Data Files 8–**10**)  Supplementary Data 10
Genes (7): CTNNA2, FLT3, IL6R, ITGA3, NRM, PLCG1, SLC5A11

Column: 41467_2021_21146_MOESM12_ESM.xlsx-Supplemental_Data_File_10-Unnamed_879
Caption: according to analyses using the hypergeometric test (Supplementary Fig. 4a and Supplementary Data Files 8–**10**)  Supplementary Data 10
Genes (7): ABCC2, COMMD1, GP1BB, MEFV, PIK3CD, POLR1G, RHOBTB3

Column: 41467_2021_21146_MOESM12_ESM.xlsx-Supplemental_Data_File_10-Unnamed_880
Caption: according to analyses using the hypergeometric test (Supplementary Fig. 4a and Supplementary Data Files 8–**10**)  Supplementary Data 10
Genes (7): CDKN1B, CTSS, EHF, OLIG3, PFKFB4, PLCB2, TCEAL1

Column: 41467_2021_21146_MOESM12_ESM.xlsx-Supplemental_Data_File_10-Unnamed_881
Caption: according to analyses using the hypergeometric test (Supplementary Fig. 4a and Supplementary Data Files 8–**10**)  Supplementary Data 10
Genes (7): ARHGEF12, DENND1B, IGF1R, IL17A, IPO13, PLCB3, TNFSF9

Column: 41467_2021_21146_MOESM12_ESM.xlsx-Supplemental_Data_File_10-Unnamed_882
Caption: according to analyses using the hypergeometric test (Supplementary Fig. 4a and Supplementary Data Files 8–**10**)  Supplementary Data 10
Genes (7): AKAP10, CES2, DDIT3, HSPB2, KNG1, PIK3R1, PSMA3

Column: 41467_2021_21146_MOESM12_ESM.xlsx-Supplemental_Data_File_10-Unnamed_883
Caption: according to analyses using the hypergeometric test (Supplementary Fig. 4a and Supplementary Data Files 8–**10**)  Supplementary Data 10
Genes (7): CSF3, ETV3, GSTM4, HMGA2, KRT8, MYO9A, PRKAG2

Column: 41467_2021_21146_MOESM12_ESM.xlsx-Supplemental_Data_File_10-Unnamed_884
Caption: according to analyses using the hypergeometric test (Supplementary Fig. 4a and Supplementary Data Files 8–**10**)  Supplementary Data 10
Genes (7): ACADVL, CARD10, FASN, HSD11B1, KCTD11, PIK3C2A, PLCE1

Column: 41467_2021_21146_MOESM12_ESM.xlsx-Supplemental_Data_File_10-Unnamed_885
Caption: according to analyses using the hypergeometric test (Supplementary Fig. 4a and Supplementary Data Files 8–**10**)  Supplementary Data 10
Genes (7): HLA-F, ITPA, JAM2, LTA4H, NPSR1, SIRT6, TSHR

Column: 41467_2021_21146_MOESM12_ESM.xlsx-Supplemental_Data_File_10-Unnamed_886
Caption: according to analyses using the hypergeometric test (Supplementary Fig. 4a and Supplementary Data Files 8–**10**)  Supplementary Data 10
Genes (6): HHEX, HSPA2, MAG, MMP7, PDGFB, TMPRSS2

Column: 41467_2021_21146_MOESM12_ESM.xlsx-Supplemental_Data_File_10-Unnamed_887
Caption: according to analyses using the hypergeometric test (Supplementary Fig. 4a and Supplementary Data Files 8–**10**)  Supplementary Data 10
Genes (6): AFF1, CLNK, ENPP1, IL15RA, MSH3, TARBP2

Column: 41467_2021_21146_MOESM12_ESM.xlsx-Supplemental_Data_File_10-Unnamed_888
Caption: according to analyses using the hypergeometric test (Supplementary Fig. 4a and Supplementary Data Files 8–**10**)  Supplementary Data 10
Genes (6): ACSF3, ATP8B1, BMPR1B, FBXL19, GAD1, PCCB

Column: 41467_2021_21146_MOESM12_ESM.xlsx-Supplemental_Data_File_10-Unnamed_889
Caption: according to analyses using the hypergeometric test (Supplementary Fig. 4a and Supplementary Data Files 8–**10**)  Supplementary Data 10
Genes (6): DKK1, IL23A, MYH1, PPARA, SHH, TC2N

Column: 41467_2021_21146_MOESM12_ESM.xlsx-Supplemental_Data_File_10-Unnamed_890
Caption: according to analyses using the hypergeometric test (Supplementary Fig. 4a and Supplementary Data Files 8–**10**)  Supplementary Data 10
Genes (6): AKR1C1, BACH1, PARP1, PDK1, PNMT, SERPINC1

Column: 41467_2021_21146_MOESM12_ESM.xlsx-Supplemental_Data_File_10-Unnamed_891
Caption: according to analyses using the hypergeometric test (Supplementary Fig. 4a and Supplementary Data Files 8–**10**)  Supplementary Data 10
Genes (6): DNMT1, MYO9B, NEU1, P2RY1, PARP4, SDHC

Column: 41467_2021_21146_MOESM12_ESM.xlsx-Supplemental_Data_File_10-Unnamed_892
Caption: according to analyses using the hypergeometric test (Supplementary Fig. 4a and Supplementary Data Files 8–**10**)  Supplementary Data 10
Genes (6): ERCC6, IGF2BP2, IL1RAP, MSMB, NFKBIB, RAF1

Column: 41467_2021_21146_MOESM12_ESM.xlsx-Supplemental_Data_File_10-Unnamed_893
Caption: according to analyses using the hypergeometric test (Supplementary Fig. 4a and Supplementary Data Files 8–**10**)  Supplementary Data 10
Genes (6): ABCD4, HSPA5, LY96, MTMR3, NBN, STAG2

Column: 41467_2021_21146_MOESM12_ESM.xlsx-Supplemental_Data_File_10-Unnamed_894
Caption: according to analyses using the hypergeometric test (Supplementary Fig. 4a and Supplementary Data Files 8–**10**)  Supplementary Data 10
Genes (6): ACADSB, AFAP1, AKR1A1, DLK1, FGF3, MUC5AC

Column: 41467_2021_21146_MOESM12_ESM.xlsx-Supplemental_Data_File_10-Unnamed_895
Caption: according to analyses using the hypergeometric test (Supplementary Fig. 4a and Supplementary Data Files 8–**10**)  Supplementary Data 10
Genes (6): AMHR2, CCDC40, CYFIP2, IRAK2, NDN, TNFRSF10D

Column: 41467_2021_21146_MOESM12_ESM.xlsx-Supplemental_Data_File_10-Unnamed_896
Caption: according to analyses using the hypergeometric test (Supplementary Fig. 4a and Supplementary Data Files 8–**10**)  Supplementary Data 10
Genes (6): CXCR3, DKK2, IRF5, LIG4, NFKBIL1, RBM17

Column: 41467_2021_21146_MOESM12_ESM.xlsx-Supplemental_Data_File_10-Unnamed_897
Caption: according to analyses using the hypergeometric test (Supplementary Fig. 4a and Supplementary Data Files 8–**10**)  Supplementary Data 10
Genes (6): CD276, FYN, H2AX, KRT18, NGF, TNFRSF8

Column: 41467_2021_21146_MOESM12_ESM.xlsx-Supplemental_Data_File_10-Unnamed_898
Caption: according to analyses using the hypergeometric test (Supplementary Fig. 4a and Supplementary Data Files 8–**10**)  Supplementary Data 10
Genes (5): H6PD, LY6G6C, MST1, MYCN, RGS17

Column: 41467_2021_21146_MOESM12_ESM.xlsx-Supplemental_Data_File_10-Unnamed_899
Caption: according to analyses using the hypergeometric test (Supplementary Fig. 4a and Supplementary Data Files 8–**10**)  Supplementary Data 10
Genes (6): BST2, IL16, INHA, MMP1, MSH3, ZFP36

Column: 41467_2021_21146_MOESM12_ESM.xlsx-Supplemental_Data_File_10-Unnamed_900
Caption: according to analyses using the hypergeometric test (Supplementary Fig. 4a and Supplementary Data Files 8–**10**)  Supplementary Data 10
Genes (6): AIM2, GPC1, GSTK1, IL20, KALRN, NGF

Column: 41467_2021_21146_MOESM12_ESM.xlsx-Supplemental_Data_File_10-Unnamed_901
Caption: according to analyses using the hypergeometric test (Supplementary Fig. 4a and Supplementary Data Files 8–**10**)  Supplementary Data 10
Genes (6): C6, CD1D, MIA3, P2RY2, PCCB, POLD3

Column: 41467_2021_21146_MOESM12_ESM.xlsx-Supplemental_Data_File_10-Unnamed_902
Caption: according to analyses using the hypergeometric test (Supplementary Fig. 4a and Supplementary Data Files 8–**10**)  Supplementary Data 10
Genes (6): CENPW, HELQ, PDCD1LG2, SERPINA5, SOX2, SPG21

Column: 41467_2021_21146_MOESM12_ESM.xlsx-Supplemental_Data_File_10-Unnamed_903
Caption: according to analyses using the hypergeometric test (Supplementary Fig. 4a and Supplementary Data Files 8–**10**)  Supplementary Data 10
Genes (6): EOMES, GSS, HRH4, MLXIPL, SRI, TIRAP

Column: 41467_2021_21146_MOESM12_ESM.xlsx-Supplemental_Data_File_10-Unnamed_904
Caption: according to analyses using the hypergeometric test (Supplementary Fig. 4a and Supplementary Data Files 8–**10**)  Supplementary Data 10
Genes (6): EBF1, FMN2, IDS, MSRA, SERPINB2, ZGPAT

Column: 41467_2021_21146_MOESM12_ESM.xlsx-Supplemental_Data_File_10-Unnamed_905
Caption: according to analyses using the hypergeometric test (Supplementary Fig. 4a and Supplementary Data Files 8–**10**)  Supplementary Data 10
Genes (6): CD274, DRD3, EPM2A, IL26, NF2, P2RY2

Column: 41467_2021_21146_MOESM12_ESM.xlsx-Supplemental_Data_File_10-Unnamed_906
Caption: according to analyses using the hypergeometric test (Supplementary Fig. 4a and Supplementary Data Files 8–**10**)  Supplementary Data 10
Genes (6): ATG9B, CUBN, HELZ, NFATC2, NOVA2, PTPN13

Column: 41467_2021_21146_MOESM12_ESM.xlsx-Supplemental_Data_File_10-Unnamed_907
Caption: according to analyses using the hypergeometric test (Supplementary Fig. 4a and Supplementary Data Files 8–**10**)  Supplementary Data 10
Genes (6): EYA4, IL17RA, NTRK1, RPS6KB1, SLC1A3, ZMIZ1

Column: 41467_2021_21146_MOESM12_ESM.xlsx-Supplemental_Data_File_10-Unnamed_908
Caption: according to analyses using the hypergeometric test (Supplementary Fig. 4a and Supplementary Data Files 8–**10**)  Supplementary Data 10
Genes (6): ANG, DPP4, GAS6, OXT, POU5F1, TLR1

Column: 41467_2021_21146_MOESM12_ESM.xlsx-Supplemental_Data_File_10-Unnamed_909
Caption: according to analyses using the hypergeometric test (Supplementary Fig. 4a and Supplementary Data Files 8–**10**)  Supplementary Data 10
Genes (6): DPYD, MACF1, MAPK14, OPRM1, SMAD6, TNFRSF1B

Column: 41467_2021_21146_MOESM12_ESM.xlsx-Supplemental_Data_File_10-Unnamed_910
Caption: according to analyses using the hypergeometric test (Supplementary Fig. 4a and Supplementary Data Files 8–**10**)  Supplementary Data 10
Genes (5): C9orf72, CA9, DRD3, FHIT, YWHAE

Column: 41467_2021_21146_MOESM12_ESM.xlsx-Supplemental_Data_File_10-Unnamed_911
Caption: according to analyses using the hypergeometric test (Supplementary Fig. 4a and Supplementary Data Files 8–**10**)  Supplementary Data 10
Genes (5): DEFA6, EPHB2, LAT2, SLC23A1, TIRAP

Column: 41467_2021_21146_MOESM12_ESM.xlsx-Supplemental_Data_File_10-Unnamed_912
Caption: according to analyses using the hypergeometric test (Supplementary Fig. 4a and Supplementary Data Files 8–**10**)  Supplementary Data 10
Genes (5): CPE, F13A1, LIN28B, NKX2-3, TP63
